Paper: PMC5636616
Gene lists read by software from the paper's tables and supplementary files (Rummagene). Names were converted to human gene symbols, whatever the organism studied; row order is not kept.

Column: main.nxml--Enzyme
Caption: in certain cancers [19]. Comparison of the D-/L-2HG inhibition potencies for different 2OG oxygenases (**Table 3**)  Reported results for inhibition of 2OG oxygenases by TCA cycle intermediatesSuccinateKDM4AKDM4CKDM4EKDM2APHD2FIHBBOXABH2TET1TET2KDM5B
Genes (11): ALKBH2, BBOX1, CASR, EGLN1, KDM2A, KDM4A, KDM4C, KDM4E, KDM5B, TET1, TET2
